Paper: PMC13043383
Gene lists read by software from the paper's tables and supplementary files (Rummagene). Names were converted to human gene symbols, whatever the organism studied; row order is not kept.

Column: Table1.xlsx-Top100_Centroid-short_name
Genes (146): OSBP, SDCBP, EIF4G2, RPL27, TENT4B, RPS10, NEFL, RPS13, RPL30, CFAP251, RPL28, TIMP1, RPL11, RPL14, MIX23, GALR2, UBA52, FCGBP, MAP2K6, NACA, PISD, RPS8, BRD1, ADRA2B, MAPK8, RPL23, SAMD4A, NDUFB4, RPS15, RWDD4, ERAL1, LRPAP1, CBFB, RPL6, RPS23, LLGL2, MICALL1, ACSBG2, STARD5, AP2M1, RPS2, RPS3, RPS7, RPS9, TSPAN4, RPL3, ARF1, ALDH18A1, USP24, ETS1, KPNA4, TFAP4, CSNK1D, RPL31, ITIH3, MTHFD1, EHD1, NDUFC2-KCTD14, RPS6, RPL32, RPL35, RPL7, AGO1, SREK1, MAPRE1, RPLP1, TP53I11, RPL12, RUSC2, PTPRD, RPS25, SRFBP1, RPS14, PSMD3, RPL4, PRICKLE3, GULP1, ACSL3, NDUFB11, PSPC1, RPS19, RAB10, RPL17, GLCCI1, ITGA9, RAB8A, RPL36A, UNC45B, ATP5MF, FERMT2, RPL9, RPL18, RPL26, SPATS2, SEC23A, RPS16, DGKB, CCNI, RPS27A, GKAP1, RPS18, FAM50A, DDX17, RNF41, RPL8, GBF1, ATP1B1, RPL5, RPS4X, THBS1, HHEX, APRT, RPS20, ALAS2, TBC1D24, RPS27, DNAJA1, BZW1, MARK3, FLII, RPL22, RPS12, KLC1, RPL36, RPS21, RPL21, RPS26, AGFG1, CLSTN1, RPS24, RPS17, FGD4, CTSL, SMAD5, CDC42SE2, RPL19, SAT2, RPL24, SRP19, GAL3ST1, UST, TRAFD1, INHBB, STK17A, RPL10, RPS5
